Paper: PMC13520305 (part 1 of 2)
Source: Rummagene, which extracts columns of genes from supplementary tables. Genes are given as human symbols even where the study used another organism, and not in the table's order.

Column: 13046_2026_3763_MOESM1_ESM.xlsx-Atirmociclib_1μM_24Hr-gene_id
Genes (604): ABCA1, ABCC6, ACADL, ACTRT3, ACYP1, ADD3, ADGRB2, AGER, AGR2, AHR, AIDA, AKAP12, AKAP5, ALB, ALDOC, AMH, ANGPT2, ANKLE1, ANKRD37, ANLN, ANP32E, ANXA1, APOBEC3B, ARAP2, ARHGAP11A, ARHGAP11B, ARHGAP33, ARHGEF28, ARHGEF39, ARL4A, ARL6IP6, ARMCX4, ASF1B, ASPH, ASPM, ASZ1, ATAD2, ATAD5, ATP2A1, AURKA, AURKB, AVIL, B3GLCT, BCL2, BCL2L15, BHLHA15, BHLHE40, BHLHE41, BIRC5, BLM, BMAL2, BMPR1B, BMX, BNIP3, BORA, BRCA1, BRCA2, BRIP1, BRME1, BTG3, BUB1, BUB1B, C1QL1, C21orf58, C4orf46, CA9, CACHD1, CAMK2N2, CARD10, CARMIL3, CBLN2, CBR3, CCDC142, CCDC15, CCDC74A, CCDC85A, CCNA2, CCNB1, CCNB2, CCNE2, CCNF, CCT6B, CD274, CD4, CD55, CDC14A, CDC20, CDC25A, CDC25B, CDC25C, CDC45, CDC6, CDC7, CDCA2, CDCA3, CDCA4, CDCA5, CDCA7, CDCA7L, CDCA8, CDH24, CDH7, CDK1, CDK2, CDKN2C, CDKN3, CDT1, CENPA, CENPE, CENPF, CENPI, CENPK, CENPM, CENPO, CENPP, CENPU, CEP55, CFAP119, CFAP251, CFAP69, CHAC1, CHAF1A, CHAF1B, CHEK1, CHRNA5, CIP2A, CIT, CKAP2L, CLSPN, CNIH2, CNTLN, COL12A1, COL5A2, COXFA4L2, CREG2, CRIM1, CRYBG1, CSRNP3, CXCR4, CYP26B1, DAB1, DDB2, DDO, DDX11, DDX39A, DEK, DEPDC1B, DERA, DHFR, DHRS2, DHRS3, DIAPH3, DLGAP5, DMBX1, DNA2, DNM3, DNMT1, DOCK11, DOCK3, DONSON, DRP2, DSCC1, DSN1, DST, DTL, DTX3, DYNC2I2, E2F1, E2F2, E2F7, E2F8, ECT2, EME1, EMP2, ENO2, EPHA3, EPS8, ERC2, ESCO2, ESPL1, EXO1, EZH2, FAM110B, FAM111B, FAM177B, FANCA, FANCD2, FANCE, FANCG, FANCI, FANCL, FBXO5, FCHSD1, FEN1, FERMT3, FEV, FLRT1, FLRT2, FLT4, FMNL3, FOS, FOXD1, FOXM1, FRAS1, FRMD3, FRMPD3, FSTL1, FYN, GABRA2, GAGE13, GAS2L3, GINS1, GINS2, GJC1, GLI3, GMNN, GNB1L, GPER1, GPR161, GPR19, GPR26, GPRIN1, GPSM2, GPX8, GREB1L, GRIN1, GRIN3A, GRM2, GRPR, GTSE1, H1-2, H1-4, H1-5, H1-6, H2AC11, H2AC12, H2AC13, H2AC14, H2AC15, H2AC16, H2AC17, H2AC18, H2AC21, H2AC4, H2AC6, H2AC7, H2AC8, H2AX, H2BC11, H2BC12, H2BC13, H2BC14, H2BC15, H2BC17, H2BC18, H2BC21, H2BC26, H2BC4, H2BC5, H2BC6, H2BC7, H2BC8, H3C1, H3C10, H3C11, H3C12, H3C13, H3C15, H3C2, H3C3, H3C4, H4C1, H4C11, H4C15, H4C2, H4C3, H4C5, H4C8, HASPIN, HAUS1, HAUS5, HAUS8, HCN3, HELLS, HEXIM1, HIRIP3, HJURP, HLX, HMGB2, HMGCS2, HMMR, HNRNPH3, HSD17B6, HTR5A, IGDCC4, IL17RB, INCENP, INSL6, IQCN, IQGAP1, IQGAP3, ITGA10, ITPR3, JADE1, KANK2, KCNAB3, KCNC2, KCNK1, KCNN2, KIF11, KIF14, KIF15, KIF18A, KIF18B, KIF20A, KIF20B, KIF23, KIF24, KIF26A, KIF2C, KIF4A, KIFC1, KISS1R, KITLG, KNL1, KNTC1, KPNA2, LAG3, LEKR1, LHFPL2, LHX2, LIG1, LMNB1, LOC102723971, LOX, LOXL3, LRRC45, LRRCC1, LRRN1, LRRN4CL, LY6G5B, LZTS1, MAD2L1, MAF, MAGEA1, MAGEC2, MALL, MAN1A1, MAP7D2, MASTL, MBNL2, MC1R, MCM10, MCM2, MCM4, MCM5, MCM6, MCM7, MCTP1, MDC1, MELK, MKI67, MLXIPL, MMP13, MMS22L, MND1, MNS1, MTBP, MTFR2, MXD3, MYB, MYBL1, MYBL2, MYNN, MYO19, NAALAD2, NASP, NCAPD2, NCAPG, NCAPG2, NCAPH, NDC80, NDE1, NDRG1, NEDD4, NEIL3, NEK2, NES, NEURL1B, NMB, NOVA1, NPTX2, NR2F1, NRG3, NRGN, NRM, NRXN1, NRXN2, NRXN3, NTS, NUF2, NUP62CL, NUSAP1, OAS3, OBSL1, OLFM2, OPRK1, OR51E1, ORC1, OSBPL3, P4HA1, PAQR4, PAX1, PBK, PCDH11X, PCDH11Y, PCDH17, PCDH20, PCDH7, PCDHB12, PCDHB15, PCLAF, PCNA, PCP4L1, PDE4A, PDE4D, PFKFB4, PGK1, PHGR1, PIF1, PIK3AP1, PIK3R5, PIMREG, PKMYT1, PLA2G2A, PLA2G4D, PLAUR, PLGRKT, PLK1, PLOD2, PLS1, PLSCR1, PNMA3, POLA1, POLA2, POLD1, POLD3, POLE2, POLQ, PPFIA4, PPP3R2, PRC1, PRIM1, PRIMA1, PRODH, PRR11, PRR16, PRRT1, PSMC3IP, PSRC1, PTTG1, PXDN, QSER1, RACGAP1, RAD51, RAD51AP1, RAD54L, RADIL, RBL1, RBM43, RBPMS, RBPMS2, RDH10, RECQL4, RELL1, REXO5, RFC2, RFC4, RFC5, RGMA, RGS11, RLN1, RLN2, RMI2, RNASEH2A, RPP25, RRM1, RRM2, RTEL1, RTKN2, RUMY1, RUMY2, RUMY3, RUMY4, RUSC1, S100A10, S100P, S1PR3, SACK1D, SCARA3, SCNN1G, SEMA6D, SESN1, SFN, SFR1, SGK2, SGO1, SGO2, SKA1, SKA3, SLC16A3, SLC1A4, SLC22A2, SLC25A19, SLC7A5, SLITRK5, SMC4, SMTN, SNAP91, SNX7, SOCS2, SORBS1, SOWAHA, SP8, SPAG5, SPC24, SPC25, SPEF2, SPHK1, SPIN4, SPTLC3, ST8SIA4, STAG1, STARD9, STAT5A, STC1, STIL, STMN1, STMND1, STOX1, STRIP2, SYCE2, TACC3, TCF19, TCHH, TCIRG1, TEDC2, THSD4, THSD7A, TICRR, TIMELESS, TIPE1, TK1, TLCD3B, TM4SF1, TMC8, TMEM106C, TMEM266, TMEM74B, TMPO, TMPRSS2, TNFRSF13C, TNNT2, TONSL, TOP2A, TP53TG3B, TPX2, TRAF5, TROAP, TSPAN5, TSPOAP1, TTK, TTPA, TUBA1B, TYMS, UBE2C, UBE2S, UBE2T, UBR7, UGT2B10, UGT2B11, UGT2B15, UGT2B17, UGT2B28, UGT8, UHRF1, UNC80, USP1, VEGFA, VIM, VSTM2L, WDHD1, WDR62, WDR76, WEE1, WNT5A, XRCC2, YWHAH, ZGRF1, ZMYND12, ZNF367, ZNF385B, ZNF556, ZWINT

Column: 13046_2026_3763_MOESM1_ESM.xlsx-Atirmociclib_2μM_24Hr-gene_id
Genes (605): ABCA1, ACACB, ACADL, ACSBG1, ACTRT3, ACYP1, ADD3, ADGRB2, ADGRV1, ADM5, ADORA1, ADRA2A, AGR2, AIDA, AKAP12, AKAP5, ALDOC, AMH, ANKLE1, ANKRD34A, ANLN, ANP32E, APOBEC3B, ARAP2, ARHGAP11A, ARHGAP11B, ARHGAP33, ARHGEF28, ARHGEF39, ARL4A, ARL6IP6, ARMCX4, ASF1B, ASPH, ASPM, ATAD2, ATAD3C, ATAD5, ATP2A1, AURKA, AURKB, AVIL, B3GLCT, BCL2L15, BHLHA15, BHLHE40, BHLHE41, BIRC5, BLM, BMAL2, BMF, BMPR1B, BMX, BNIP3, BRCA1, BRCA2, BRIP1, BRME1, BTG3, BUB1, BUB1B, C18orf54, C1QL1, C1QL4, C20orf204, C21orf58, C4orf46, CARD10, CARHSP1, CBLN2, CBR3, CCDC148, CCDC15, CCDC150, CCDC85A, CCNA2, CCNB1, CCNB2, CCNE2, CCNF, CCT6B, CD274, CD4, CD55, CDC14A, CDC20, CDC25A, CDC25B, CDC25C, CDC42EP1, CDC45, CDC6, CDC7, CDCA2, CDCA3, CDCA4, CDCA5, CDCA7, CDCA7L, CDCA8, CDH24, CDHR1, CDK1, CDK2, CDKN2C, CDKN3, CDT1, CENPA, CENPE, CENPF, CENPI, CENPK, CENPL, CENPM, CENPO, CENPP, CENPU, CEP55, CFAP69, CHAF1A, CHAF1B, CHEK1, CHRNA5, CIP2A, CIT, CKAP2L, CLSPN, CMPK2, CNTLN, COL12A1, COL5A2, COXFA4L2, CPT1B, CRYBG1, CSRNP3, CXCR4, DAB1, DDB2, DDO, DDX11, DDX39A, DEK, DEPDC1B, DERL3, DHFR, DHRS2, DIAPH3, DLGAP5, DMBX1, DNA2, DNAH11, DNMT1, DOCK11, DOCK3, DOK3, DONSON, DRP2, DSCC1, DSN1, DTL, DUSP9, DYNC2I2, DZIP1L, E2F1, E2F2, E2F7, E2F8, ECT2, EFCAB13, EHBP1L1, EMP1, EMP2, EPHA3, EPS8, ERCC6L, ESCO2, ESPL1, EXO1, EZH2, FAM111B, FANCA, FANCD2, FANCE, FANCG, FANCI, FANCL, FBXO5, FCHSD1, FEN1, FERMT3, FEV, FGFR2, FIRRM, FLRT2, FLT4, FMNL3, FOXM1, FRAS1, FRMPD3, FSIP1, FUS, GABRA2, GAS2L3, GEN1, GINS1, GINS2, GINS3, GJC1, GLTPD2, GMNN, GNAL, GPAT3, GPER1, GPR161, GPR19, GPR26, GPR37, GPSM2, GPX8, GRIK1, GRIN3A, GRM2, GRPR, GTSE1, H1-2, H1-4, H1-5, H1-6, H2AC11, H2AC12, H2AC13, H2AC14, H2AC15, H2AC16, H2AC17, H2AC18, H2AC21, H2AC4, H2AC6, H2AC7, H2AC8, H2AX, H2BC11, H2BC12, H2BC13, H2BC14, H2BC15, H2BC17, H2BC18, H2BC21, H2BC26, H2BC3, H2BC4, H2BC5, H2BC6, H2BC7, H2BC8, H3-7, H3C1, H3C10, H3C11, H3C12, H3C13, H3C14, H3C15, H3C2, H3C3, H3C4, H4C1, H4C11, H4C15, H4C2, H4C3, H4C5, H4C8, HASPIN, HAUS1, HAUS5, HAUS8, HELLS, HES4, HEXIM1, HJURP, HMGB2, HMGCS2, HMMR, HNRNPH1, HNRNPH3, HROB, HSD17B6, HSPB8, HTR5A, IGDCC4, IL17RB, IL27RA, INCENP, INSL6, IQCC, IQGAP3, ISL2, ITGA10, ITIH4, ITPR3, KANK2, KCNAB3, KCNC2, KCNK1, KCNN2, KCNS3, KIAA0040, KIF11, KIF14, KIF15, KIF18A, KIF18B, KIF20A, KIF20B, KIF23, KIF24, KIF26A, KIF2C, KIF4A, KIFC1, KISS1R, KITLG, KLF2, KNL1, KNTC1, KPNA2, L1CAM, LAG3, LFNG, LHX2, LIG1, LMNB1, LOC122539214, LOX, LOXL3, LRRCC1, LRRN1, LRRN4CL, LYRM9, LZTS1, MAD2L1, MAF, MALL, MAN1A1, MASTL, MBNL2, MC1R, MCM10, MCM2, MCM4, MCM5, MCM6, MCM7, MDC1, MEIS1, MELK, MIS18BP1, MKI67, MMS22L, MND1, MNS1, MROH6, MROH7, MSH2, MTMR11, MUC3A, MXD3, MYB, MYBL1, MYBL2, MYNN, MYO19, NAALAD2, NAB1, NASP, NCAPD2, NCAPG, NCAPG2, NCAPH, NCAPH2, NDC80, NDE1, NDRG1, NEIL3, NEK2, NEMP1, NEURL1B, NIPSNAP3B, NMB, NOVA1, NPTX2, NR2F1, NRG3, NRGN, NRM, NRXN1, NRXN3, NTS, NUAK2, NUF2, NUSAP1, OAS3, OBSL1, OPRK1, OR51E1, ORC1, OSBPL10, PAQR4, PBK, PBX3, PCDH11X, PCDH11Y, PCDH17, PCDH20, PCDH7, PCDHB12, PCDHB15, PCLAF, PCNA, PCP4L1, PDE4A, PDE4D, PDIA2, PFKFB4, PHF19, PHTF2, PIF1, PIMREG, PKMYT1, PLA2G2A, PLA2G4D, PLAGL1, PLAUR, PLGRKT, PLK1, PLK4, PLOD2, PLS1, PNMA3, POLA1, POLA2, POLD1, POLD3, POLE2, POLN, POLQ, PPP3R2, PRC1, PREX2, PRIM1, PRIMA1, PRODH, PRR11, PRR16, PSMC3IP, PSRC1, PTTG1, QSER1, RACGAP1, RAD51, RAD51AP1, RAD54L, RADIL, RALYL, RAPGEF3, RASL11A, RBL1, RBPMS, RBPMS2, RDH10, RDM1, REC8, RECQL4, RELL1, REXO5, RFC2, RFC4, RFC5, RGPD2, RGS3, RLN1, RLN2, RMI2, RNASE4, RNASEH2A, RPP25, RRM1, RRM2, RTKN2, RUMY1, RUMY2, RUMY3, RUMY4, RUSC1, S100P, S1PR3, SACK1D, SAPCD1, SCARA3, SCIN, SCNN1G, SESN1, SGK2, SGO1, SGO2, SHCBP1, SHISA3, SKA1, SKA3, SLC16A3, SLC1A4, SLC25A19, SLC27A3, SLC37A2, SLC6A16, SLC7A5, SLF1, SLITRK5, SLITRK6, SMC2, SMC4, SNX24, SORBS1, SOX6, SOX8, SPAG16, SPAG5, SPC24, SPC25, SPIN4, SPOCK2, STAG1, STIL, STMN1, STOX1, SUSD4, SYCE2, SYTL2, TACC3, TBC1D31, TBC1D3I, TCF19, TCHH, TENM4, TICRR, TIFA, TIMELESS, TIPE1, TK1, TLCD3B, TLL1, TLNRD1, TM4SF1, TMEM107, TMEM116, TMPO, TMPRSS11E, TMPRSS2, TNFRSF13C, TNXB, TONSL, TOP2A, TPX2, TROAP, TSPAN5, TTPA, TUBA1B, TXK, TYMS, UBE2C, UBE2S, UBE2T, UBR7, UCP3, UGT2B10, UGT2B11, UGT2B15, UGT2B17, UGT2B28, UGT2B4, UGT8, UHRF1, UNC13C, UNC80, UPK3A, USP1, VSTM2L, WDHD1, WDR62, WDR76, WEE1, WNT5A, XRCC2, YWHAH, ZDHHC13, ZGRF1, ZMYND12, ZNF367, ZNF385B, ZNF556, ZNF878, ZWINT

Column: 13046_2026_3763_MOESM1_ESM.xlsx-AU2-94_1μM_24Hr-gene_id
Genes (380): ABCA1, ABCC6, ABHD1, ACTA2, ACTRT3, ADAM2, ADD3, AGR2, AIDA, AKAP12, AKAP5, ALDOC, AMH, ANGPT2, ANKLE1, ANKRD37, ANLN, ANP32E, ARHGAP11A, ARHGAP11B, ARHGEF39, ARL15, ARL4A, ARMCX4, AS3MT, ASPH, ASPM, AURKA, AURKB, AVIL, BHLHA15, BHLHE41, BIRC5, BMPR1B, BMX, BNIP3, BRCA1, BRIP1, BTG1, BUB1B, C21orf58, CACNA1H, CBLN2, CBR3, CCDC122, CCDC85A, CCNA2, CCNB1, CCNB2, CCNE2, CCNF, CD274, CDC14A, CDC20, CDC25A, CDC25B, CDC25C, CDC45, CDCA2, CDCA3, CDCA4, CDCA5, CDCA7L, CDCA8, CDH24, CDK1, CDKN2C, CDKN3, CENPA, CENPE, CENPF, CENPI, CENPU, CEP55, CHAF1B, CHEK1, CIT, CKAP2L, CLSPN, CMYA5, COL12A1, COL4A6, COXFA4L2, CRIM1, CSRNP3, CXCR4, CYB5R2, DDO, DEPDC1B, DHRS2, DIAPH3, DLGAP5, DMBX1, DRP2, DYNC2I2, E2F2, E2F7, E2F8, ECT2, EMP2, EPHA3, EPS8, ESCO2, ESPL1, EXO1, EZH2, F8A2, FAM110B, FAM111B, FANCA, FANCI, FBXO5, FCHSD1, FEV, FLRT2, FOXD1, FOXM1, FRAS1, FRMD3, FSTL1, FYN, GABRA2, GAL3ST4, GAS2L3, GDF1, GINS1, GINS2, GJC1, GNG4, GPC6, GPER1, GPR26, GPSM2, GRIK1, GRIN3A, GRPR, GTSE1, H1-2, H1-5, H1-6, H2AC11, H2AC12, H2AC13, H2AC14, H2AC16, H2AC17, H2AC18, H2AC4, H2AC7, H2AC8, H2AX, H2BC11, H2BC12, H2BC13, H2BC14, H2BC17, H2BC18, H2BC26, H2BC4, H2BC6, H2BC7, H2BC8, H3C1, H3C10, H3C11, H3C12, H3C13, H3C15, H3C2, H3C4, H4C1, H4C2, H4C3, H4C8, HAUS5, HBQ1, HELLS, HJURP, HMGB2, HMGCS2, HMMR, HTR5A, IGF1R, IGF2, IGF2BP3, IL17RB, INCENP, INSIG2, INSL6, IQGAP3, ISL2, ITPR3, KCND2, KCNK1, KCNN2, KIF11, KIF14, KIF15, KIF18A, KIF18B, KIF20A, KIF23, KIF26A, KIF2C, KIF4A, KIFC1, KISS1R, KNL1, KNTC1, KRT14, LBR, LEKR1, LMNB1, LPCAT2, LPXN, LRRN1, LXN, LY6G5B, MAF, MAN1A1, MAP7D2, MBNL2, MCM10, MDC1, MELK, MKI67, MND1, MXD3, MYBL2, NAALAD2, NCAPD2, NCAPG, NDC80, NDRG1, NEIL3, NEK2, NEURL1B, NMB, NOVA1, NR2F1, NRG3, NRGN, NRM, NRXN1, NRXN3, NTNG1, NTS, NUF2, NUSAP1, OAS3, OBSL1, OPRK1, OR51E1, ORAI2, P4HA1, PAG1, PARP14, PBK, PCDH11X, PCDH11Y, PCDH17, PCDH20, PCDH7, PCDHB12, PCDHB15, PCLAF, PCNA, PDE4D, PEBP4, PFKFB4, PGK1, PHGR1, PIF1, PIMREG, PKIA, PKMYT1, PLA2G2A, PLA2G4D, PLAGL1, PLCXD2, PLGRKT, PLK1, PLOD2, POLQ, PPP3R2, PRC1, PRIM1, PRR11, PRR16, PSRC1, PTTG1, QSER1, RACGAP1, RAD51AP1, RAD54L, RADIL, RBM43, RBPMS2, RDH10, RECQL4, RIPOR2, RLN1, RLN2, RRM2, RUMY1, RUMY2, RUMY3, RUMY4, S100P, S1PR3, SACK1D, SAPCD1, SCARA3, SCNN1G, SEMA3C, SESN1, SGK2, SGO2, SKA1, SKA3, SLC15A2, SLC16A3, SLC1A4, SLC22A2, SLC7A5, SLITRK5, SMC4, SP9, SPAG16, SPAG5, SPC24, SPC25, SPEF2, SPRY4, STC1, STIL, STON1, TACC3, TCF19, TCHH, TENM4, THBS1, THSD7A, TICRR, TIPE1, TK1, TLL1, TMEM266, TMEM45B, TMEM74B, TMPO, TMPRSS11E, TNFRSF10C, TNFRSF14, TNXB, TOP2A, TPX2, TROAP, TYMS, UBE2C, UBE2S, UGT2B10, UGT2B11, UGT2B15, UGT2B17, UGT2B28, UGT8, UHRF1, UNC13C, UPK3A, VSTM2L, WDR62, WDR76, WDR97, WNT5A, ZMYND12, ZNF367, ZNF385B, ZPLD1, ZWINT

Column: 13046_2026_3763_MOESM1_ESM.xlsx-AU2-94_2μM_24Hr-gene_id
Genes (495): ABCA1, ABCC6, ACTA2, ACTRT3, ACYP1, ADAM21, ADD3, ADGRB2, AGR2, AIDA, AKAP12, AKAP5, ALDOC, AMH, ANGPT2, ANKLE1, ANKRD37, ANLN, APOBEC3F, ARAP2, ARHGAP11A, ARHGAP11B, ARHGEF39, ARL15, ARL4A, ARMCX4, ASF1B, ASPH, ASPM, ATAD2, ATP2A1, AURKA, AURKB, AVIL, BHLHA15, BHLHE40, BIRC5, BLM, BMPR1B, BMX, BNIP3, BNIP3L, BRCA1, BRCA2, BRIP1, BTG1, BTG3, BUB1, BUB1B, C13orf46, C21orf58, CACNG4, CBLN2, CBR3, CCDC183, CCDC85A, CCNA2, CCNB1, CCNB2, CCNE2, CCNF, CD274, CDC14A, CDC20, CDC25A, CDC25B, CDC25C, CDC45, CDC7, CDCA2, CDCA3, CDCA4, CDCA5, CDCA8, CDH24, CDH3, CDK1, CDK2, CDKN2C, CDKN3, CDT1, CENPA, CENPE, CENPF, CENPH, CENPI, CENPK, CENPM, CENPO, CENPU, CEP55, CFAP251, CFAP69, CHAF1A, CHAF1B, CHEK1, CHRD, CIMAP3, CIP2A, CIT, CKAP2L, CLSPN, CLUL1, CNIH2, COL12A1, COXFA4L2, CRIM1, CSRNP3, CUBN, CXCR4, DDX11, DDX60L, DEGS2, DEK, DEPDC1B, DHRS2, DHRS3, DIAPH3, DLGAP5, DMBX1, DNA2, DNMT1, DONSON, DPY19L1, DRP2, DTL, DTX3, DYNC2I2, E2F1, E2F2, E2F7, E2F8, ECT2, EMP2, ENO2, EPHA3, EPHA5, EPS8, ESAM, ESCO2, ESPL1, EXO1, EZH2, F8A2, FAM110B, FAM111B, FAM149A, FAM177B, FANCA, FANCG, FANCI, FBN3, FBXO5, FEN1, FERMT3, FEV, FLRT2, FMNL3, FOS, FOXD1, FOXM1, FRAS1, FSTL1, GABRA2, GAS2L3, GINS1, GINS2, GJC1, GLI3, GLIS3, GMNN, GNAI1, GPC6, GPER1, GPR26, GPSM2, GPX8, GRIK1, GRIN3A, GRPR, GTSE1, H1-2, H1-4, H1-5, H1-6, H2AC11, H2AC12, H2AC13, H2AC14, H2AC16, H2AC17, H2AC18, H2AC21, H2AC4, H2AC7, H2AC8, H2AX, H2BC11, H2BC12, H2BC13, H2BC14, H2BC15, H2BC17, H2BC18, H2BC21, H2BC26, H2BC4, H2BC5, H2BC6, H2BC7, H2BC8, H3C1, H3C10, H3C11, H3C12, H3C13, H3C15, H3C2, H3C4, H4C1, H4C11, H4C2, H4C3, H4C8, HASPIN, HAUS1, HAUS5, HELLS, HJURP, HMGB2, HMGCS2, HMMR, HSPA6, HTR5A, IL17RB, IL32, INCENP, INSL6, IQCN, IQGAP3, IRS2, ITGA10, ITIH4, ITPR3, KCND2, KCNN1, KCNN2, KIF11, KIF14, KIF15, KIF18A, KIF18B, KIF20A, KIF20B, KIF23, KIF24, KIF26A, KIF2C, KIF4A, KIFC1, KISS1R, KNL1, KNTC1, KPNA2, KRT14, LIG1, LINGO3, LMNB1, LOC102723971, LRRCC1, LRRN1, LXN, MAD2L1, MAF, MAFF, MAGEA1, MAN1A1, MAP7D2, MBNL2, MCM10, MCM4, MDC1, MEIS1, MELK, MKI67, MMS22L, MND1, MRGPRE, MROH7, MXD3, MYB, MYBL1, MYBL2, MYO19, NAALAD2, NCAPD2, NCAPG, NCAPG2, NCAPH, NCAPH2, NDC80, NDE1, NDRG1, NEIL3, NEK2, NEURL1B, NEXMIF, NIPSNAP3B, NMB, NOVA1, NR2F1, NRG3, NRGN, NRM, NRXN1, NRXN3, NTS, NUF2, NUSAP1, OAS3, OBSL1, OLFM2, OPRK1, OR51E1, ORC1, P4HA1, PAG1, PAQR4, PBK, PCDH11X, PCDH11Y, PCDH20, PCDH7, PCDHB12, PCDHB15, PCLAF, PCNA, PCP4L1, PDE4A, PDE4D, PDIA2, PEBP4, PFKFB3, PFKFB4, PGK1, PHGR1, PIF1, PIMREG, PKMYT1, PLA2G2A, PLA2G4D, PLAUR, PLCXD3, PLGRKT, PLK1, PLOD2, PNMA3, POLA2, POLQ, PPFIA4, PPP3R2, PRC1, PRIM1, PRLR, PRR11, PRR16, PSMC3IP, PSRC1, PTTG1, PXDN, QNG1, QRFP, QSER1, RACGAP1, RAD51, RAD51AP1, RAD54L, RASL11A, RBP7, RDH10, RDM1, RECQL4, REXO5, RFC4, RGS11, RLN1, RLN2, RPP25, RRM2, RTKN2, RUMY1, RUMY2, RUMY3, RUMY4, S100P, S1PR3, SACK1D, SAPCD1, SCARA3, SCNN1G, SEMA3C, SEMA6D, SESN1, SFMBT2, SGO1, SGO2, SHC2, SKA1, SKA3, SLC16A3, SLC1A4, SLC22A11, SLC22A2, SLC2A12, SLC6A19, SLC7A5, SLITRK5, SMC4, SMIM3, SNAP91, SP8, SP9, SPAG5, SPC24, SPC25, SPRY4, SPTLC3, SSTR2, STAG1, STC1, STIL, STMN1, STON1, SV2A, SYCE2, SYDE1, TACC3, TAFA2, TCAF2, TCF19, TENM4, TFF3, THBS1, TICRR, TIMELESS, TIPE1, TK1, TMEM266, TMEM45B, TMEM74B, TMPO, TMPRSS11E, TMPRSS2, TNFRSF13C, TNFRSF14, TNNT2, TONSL, TOP2A, TP53TG3B, TPX2, TROAP, TRPM8, TSPOAP1, TTC23L, TTYH1, TUBA1B, TWIST1, TYMS, UBE2C, UBE2S, UBE2T, UGT2B10, UGT2B11, UGT2B15, UGT2B17, UGT2B28, UGT2B4, UGT8, UHRF1, UNC80, UPK3A, VEGFA, VIM, VPS37D, VSTM2L, WDHD1, WDR62, WDR76, WNT5A, ZBTB20, ZMYND12, ZNF367, ZNF385B, ZNF556, ZWINT

Column: 13046_2026_3763_MOESM1_ESM.xlsx-Ribociclib_2μM_24Hr-gene_id
Genes (524): ABCA1, ABCC6, ACADL, ACOX2, ACTRT3, ADAM21, ADCY7, ADD3, ADGRB2, ADM5, AGER, AGR2, AGT, AIDA, AKAP12, AKAP5, ALDOC, AMH, ANKLE1, ANLN, ANP32E, APOBEC3B, ARHGAP11A, ARHGAP11B, ARHGAP33, ARHGEF2, ARHGEF28, ARHGEF39, ARL15, ARL4A, ARMCX4, ASF1B, ASPH, ASPM, ATAD2, AURKA, AURKB, AVIL, BCL2, BCO2, BDH2, BHLHA15, BIRC5, BLM, BMAL2, BMPR1B, BMX, BNIP3, BRCA1, BRCA2, BRIP1, BRME1, BTG1, BTG3, BUB1, BUB1B, C20orf204, C21orf58, C5, CACHD1, CACNA1H, CACNG4, CBLN2, CBR3, CCDC142, CCDC85A, CCNA2, CCNB1, CCNB2, CCNE2, CCNF, CCT6B, CD274, CD4, CD55, CDC14A, CDC20, CDC25A, CDC25B, CDC25C, CDC42EP1, CDC45, CDC7, CDCA2, CDCA3, CDCA4, CDCA5, CDCA7, CDCA7L, CDCA8, CDH24, CDK1, CDK2, CDKN2C, CDKN3, CDT1, CENPA, CENPE, CENPF, CENPI, CENPK, CENPM, CENPO, CENPU, CEP55, CERK, CHAC1, CHAF1A, CHAF1B, CHEK1, CHRNA5, CHST15, CIP2A, CIT, CKAP2L, CLSPN, CLU, CMYA5, CNGB3, CNIH2, COL12A1, COL4A6, COL5A2, COXFA4L2, CPAMD8, CPLX3, CSRNP3, CXCR4, DAPK2, DCAF4L1, DDB2, DDO, DDX11, DEK, DEPDC1B, DERL3, DHRS2, DIAPH3, DLGAP5, DMBX1, DNA2, DNASE1L3, DNMT1, DOCK11, DONSON, DRC12, DRP2, DTL, DUSP9, DYNC2I2, E2F1, E2F2, E2F7, E2F8, ECT2, EFCAB13, EHBP1L1, EMP2, EPHA3, EPHA5, EPS8, ERC2, ESCO2, ESPL1, EXO1, EZH2, FAM110B, FAM111B, FANCA, FANCE, FANCG, FANCI, FAT1, FBXO5, FCHSD1, FEN1, FERMT3, FEV, FLRT1, FLRT2, FMNL3, FOXM1, FOXN4, FRAS1, FRMD3, FSIP1, FSTL1, FUT3, FYN, GABRA2, GAGE13, GAS2L3, GDPD3, GFPT2, GINS1, GINS2, GJC1, GLI3, GMNN, GNAL, GPC6, GPER1, GPM6B, GPR37, GPSM2, GPX8, GRIK1, GRIN3A, GRPR, GTSE1, H1-2, H1-4, H1-5, H1-6, H2AC11, H2AC12, H2AC13, H2AC14, H2AC16, H2AC17, H2AC18, H2AC4, H2AC7, H2AC8, H2AX, H2BC11, H2BC12, H2BC13, H2BC14, H2BC15, H2BC17, H2BC18, H2BC21, H2BC26, H2BC3, H2BC4, H2BC5, H2BC6, H2BC7, H2BC8, H3C1, H3C10, H3C11, H3C12, H3C13, H3C15, H3C2, H3C4, H4C1, H4C11, H4C12, H4C2, H4C3, H4C5, H4C8, HAUS1, HAUS5, HCN3, HELLS, HJURP, HLA-DMB, HMGB2, HMGCS2, HMMR, HTR5A, IGF1R, IGF2BP3, IKZF3, IL17RB, INCENP, IQGAP3, ISL2, ITIH4, ITPR3, JADE1, KANK2, KCNAB3, KCND2, KCNK1, KCNN2, KIF11, KIF14, KIF15, KIF18A, KIF18B, KIF20A, KIF23, KIF24, KIF26A, KIF2C, KIF4A, KIFC1, KNL1, KNTC1, KPNA2, KRT14, LAMB3, LCP1, LETM2, LIG1, LMNB1, LOX, LRFN2, LRRC45, LRRC8C, LRRCC1, LRRN1, LY6G5B, MAF, MAGEA1, MALL, MAN1A1, MBNL2, MCM10, MCM4, MCM7, MDC1, MELK, MKI67, MMS22L, MND1, MNS1, MROH6, MXD3, MYB, MYBL1, MYBL2, MYO19, NAALAD2, NCAPD2, NCAPG, NCAPG2, NCAPH, NDC80, NDE1, NDRG1, NEIL3, NEK2, NEURL1B, NKX2-2, NMB, NMU, NOVA1, NR2F1, NRG3, NRGN, NRM, NRP1, NRXN1, NRXN3, NTNG1, NTS, NUF2, NUP62CL, NUSAP1, OAS3, OBSL1, OLFM1, OPRK1, OR51E1, ORC1, PAK3, PAQR4, PBK, PCDH11X, PCDH11Y, PCDH17, PCDH20, PCDH7, PCDHB12, PCDHB15, PCLAF, PCNA, PDE4A, PDE4D, PIF1, PILRB, PIMREG, PKIA, PKMYT1, PLA2G2A, PLAGL1, PLAUR, PLCXD3, PLGRKT, PLK1, PLOD2, PNKP, POLA2, POLD1, POLD3, POLQ, PPP3R2, PRC1, PRIM1, PRIMA1, PRR11, PRR16, PSMC3IP, PSRC1, PTTG1, QSER1, RACGAP1, RAD51, RAD51AP1, RAD54L, RBL1, RBP7, RBPMS2, RDM1, RECQL4, RELL1, RELT, RFC4, RFC5, RGS11, RIPOR2, RLN1, RLN2, RNASEH2A, RPP25, RRM1, RRM2, RTKN2, RUMY1, RUMY2, RUMY3, RUMY4, S100P, S1PR3, SACK1D, SAPCD1, SCARA3, SCNN1G, SEMA3C, SEMA6D, SESN1, SGK2, SGO1, SGO2, SH3BP1, SHC3, SKA1, SKA3, SLC15A2, SLC16A3, SLC1A4, SLC22A11, SLC22A2, SLC6A16, SLC6A19, SLC7A5, SLITRK5, SLITRK6, SLX1A, SMC4, SOX6, SP8, SPAG16, SPAG5, SPC24, SPC25, ST8SIA4, STAB1, STAG1, STARD9, STIL, STMN1, STON1, STOX1, SUSD4, SYCE2, TACC3, TCF19, TCHH, TEAD2, TENM4, TFF3, THBS1, TICRR, TIMELESS, TIPE1, TK1, TLCD3B, TM4SF1, TMEM106C, TMPO, TMPRSS11E, TMPRSS2, TNFRSF13C, TNFRSF14, TNNT2, TOP2A, TP53TG3B, TPX2, TROAP, TRPM8, TUBA1B, TWIST1, TYMS, UBE2C, UBE2S, UBE2T, UBR7, UGT2B10, UGT2B11, UGT2B15, UGT2B17, UGT2B28, UGT2B4, UGT8, UHRF1, UNC80, VDR, VSTM2L, WDHD1, WDR62, WDR76, WEE1, WFIKKN1, WNT5A, ZBTB20, ZNF367, ZWINT
